Paper: PMC12497774
Gene lists read by software from the paper's tables and supplementary files (Rummagene). Names were converted to human gene symbols, whatever the organism studied; row order is not kept.

Column: Table1.xls-S2-Supplementary_Table_2_The_364_DEGs_in_the_ZDHHC5_high_and_low_expression_groups
Genes (219): TGFB2 KRT15 DSP PEX5L KCNG1 SERPINE2 GDPD2 E2F7 SCN5A SIM2 KRT6C FOXM1 PCDHGA8 COL22A1 MAGED4 KLK5 DLX1 TENM2 ACSM4 PAX3 ZIC5 HHATL PAX2 TP63 SALL1 COL4A6 F2RL2 NXPE2 HOXB9 KRT3 HMGA2 KRT4 LRRC38 LRRC55 HTR3B L1CAM C1orf141 FETUB LVRN GLI3 SBK3 PCDH19 GABRA2 HOXA13 MSMB IGF2BP3 PADI3 KIAA1549L TCHH MMP1 GRPR CALCA BMAL2 C1QL4 UNC79 GJB4 GPR37 FOSL1 ASIC2 LRRC66 ABCA12 CDH2 NPSR1 RNASE7 IL1A KCNK2 AHNAK2 SACK1B LAMC2 GABRA3 GRM8 CACNG8 EIF3CL NLGN4X ERVMER34-1 VSIG10L TRPA1 PPP2R2C TEX15 FAT2 BCAN DGKK C4orf54 RAET1L KRT6A NNAT KRT13 HTR1B B3GALT5 TAS1R1 STRIT1 NCAN ANO4 PCDHAC1 GJB5 SHOX2 RNF225 ISM2 FER1L6 ZNF488 VSIG1 SEMA3A COL17A1 ADAMTS20 MEGF10 BPIFA2 RIMS4 LY6G6C FBN2 P2RY4 SYT16 BPIFB2 CD109 FAM111B KCNA7 PITX3 LIPG CTSV ANLN TENM3 HEPHL1 GREB1L GJA3 MELTF PCDHAC2 GJB3 PKP2 OR10H1 TMEM179 ELAVL2 FAM171A2 TAFA3 ACP7 KRT78 GABRQ MARCHF4 NCAM1 SERPINB7 WNT16 FHOD3 PCDH7 MYL2 CLCA2 SERPINB5 ST8SIA2 KCNK16 RAB3B ASAP2 SPOCK1 MYPN KRT16 SLC16A1 IGF2 FOXE1 TCN1 DLX2 EGFR C1QL1 CTAGE1 COLEC10 BDNF LEP SBSN GPR158 ADGRF4 C6orf15 SPMAP2 FGF5 PTPRR WNT7A DLGAP3 AFF2 GDNF FDCSP F5 IGF2BP2 PRDM13 MYO1A DSC3 HTR1D TMEM252 ZNF728 SP8 PRR20G MAGED4B HCN2 SPSB4 IGFL1 FOXL2NB FNDC1 SLC35F1 MED12L ADAM23 GAP43 NUDT11 LAMA3 CDH6 SPRR3 DCX ZIC2 MUC22 PAX8 PKHD1L1 KLK12 SLC8A2 PGC NRIP3 DMRT1 PCDH10 SH2D7 FOXE3 CSNK2A3 DSG4 POTEF FRG2C THBS2 TRIM58 LAMA1 ITGA6
